Paper: PMC7376330
Gene lists read by software from the paper's tables and supplementary files (Rummagene). Names were converted to human gene symbols, whatever the organism studied; row order is not kept.

Column: 12860_2020_Article_279.nxml--Gene_Symbol
Caption: T-cell epitopes (9-mers in length) of 1**3**  Predicted T-Cell Epitopes (antigenic and immunogenic) of selected proteinsRAC1MMP2TLR3ITGB1LTFIL32LRP6LEPRTGFB1IGF1HLA-DRAABCB1TRPM7
Genes (13): ABCB1 HLA-DRA IGF1 IL32 ITGB1 LEPR LRP6 LTF MMP2 RAC1 TGFB1 TLR3 TRPM7
